Paper: PMC4407623
Source: Rummagene, which extracts columns of genes from supplementary tables. Genes are given as human symbols even where the study used another organism, and not in the table's order.

Column: MI2015-263629.nxml--Gene
Caption: based on sequence data obtained from the National Center for Biotechnology Information (NCBI; http://www.ncbi.nlm.nih.gov/) (**Table 1**)  Primer informationACTBCLDN4CLDN5FCGRTHPRTOCLNPIGRRPL19
Genes (8): RPL19, CLDN5, FCGRT, OCLN, PIGR, HPRT1, CLDN4, ACTB
